Source: Rummagene, which extracts columns of genes from supplementary tables. Genes are given as human symbols even where the study used another organism, and not in the table's order.

Genes (18): BIRC5, CCR5, CD14, CTLA4, CYP2E1, HLA-G, IFNGR1, IFNL3, IL10, IL13, IL17A, IL18, IL6, LAMC1, MIF, STAT3, TBXT, VDR
Column: IJPH-53-2440.nxml-Table_1-Gene_name

Paper: PMC11607151
